Paper: PMC7736716
Gene lists read by software from the paper's tables and supplementary files (Rummagene). Names were converted to human gene symbols, whatever the organism studied; row order is not kept.

Column: main.nxml--Symbol
Caption: for genes related to the BMP family, a total of 32 genes were obtained (**Table 1**)  BMP-related genesBMP8BBMP2BMP3BMP4BMP5BMP6BMP7GDF2BMP10BMP15BMP2KBMP8ABMPR2GDF10GDF7GDF11GDF5GDF6DAND5BMPERBAMBICER1GREM1GREM2HJVMICOS10KCPCRIM1RGMARGMBTWSG1NBL1
Genes (32): BAMBI, BMP10, BMP15, BMP2, BMP2K, BMP3, BMP4, BMP5, BMP6, BMP7, BMP8A, BMP8B, BMPER, BMPR2, CER1, CRIM1, DAND5, GDF10, GDF11, GDF2, GDF5, GDF6, GDF7, GREM1, GREM2, HJV, KCP, MICOS10, NBL1, RGMA, RGMB, TWSG1

Column: mmc2.xls-度_前10个基因-Unnamed_1
Caption: Supplementary file 2. The top 10 genes in network string interactions ranked by degree method
Genes (10): CD44, CDH1, ERBB2, ESR1, FN1, GAPDH, ITGB1, NOTCH1, STAT3, VEGFA

Column: mmc3.xlsx-Sheet1-Hub_genes
Caption: Supplementary file 3. The top 50 genes were selected as hub genes according to the degree of connection
Genes (50): ACKR4, ACTA2, ACVR1, ADAM12, CEMIP, DKK3, EHD2, EPAS1, ETV1, F2RL2, FERMT2, FLNA, FN1, GREM1, HGF, HIC1, IGFBP7, ITGA5, ITGB1, KDR, LIMA1, LOX, LOXL2, MCAM, MICAL2, MMP11, MMP13, MMP14, MMP19, MRC2, NREP, NRP2, NUAK1, PDGFRB, PDPN, PLAUR, PLS3, POSTN, PRRX1, RUNX2, SLIT3, SNAI2, SOX17, SPARC, SPOCK1, SPRY1, TBX2, TGFB1I1, TGFBR1, TWIST1
